Source: Rummagene, which extracts columns of genes from supplementary tables. Genes are given as human symbols even where the study used another organism, and not in the table's order.

Genes (25): CMTM8, CDH2, TERT, MTAP, MPDZ, MAP2K6, FN3K, KLB, PARD3, FASTKD1, SOX5, ACSL1, MSRB2, ORMDL1, ALDH8A1, COLEC12, COLEC11, GPD1L, DPP4, SLC29A1, PDE7B, FBXO3, STARD5, HLF, POLG2
Column: 1471-2164-11-240.nxml--Gene_symbol
Caption: of the 26 genes showed a statistical significant change (p < 0.05). Expressions of PARD**3**  The expression of 26 genes in the very early stage of fulminant hepatitits mice model by real-time RT-PCRACSL1ALDH8A1CMTM8COLEC11COLEC12DPP4FBXO3FN3KGPD1LHLFKLBMAP2K6MPDZMTAPMSRB2ORMDL1POLG2STARD5PARD3SLC29A1SOX5TERTCAR5AFASTKD1PDE7B

Genes (24): CMTM8, HLF, TERT, SLC29A1, KLB, ALDH8A1, PDE7B, STARD5, GPD1L, FASTKD1, ACSL1, FBXO3, COLEC11, PARD3, MTAP, MSRB2, MPDZ, MAP2K6, COLEC12, ORMDL1, POLG2, DPP4, SOX5, FN3K
Column: 1471-2164-11-240.nxml--genes

Paper: PMC2867829
